Paper: PMC9240397
Gene lists read by software from the paper's tables and supplementary files (Rummagene). Names were converted to human gene symbols, whatever the organism studied; row order is not kept.

Column: fonc-12-916661.nxml--GeneSymbol
Caption: well as methods to reduce drug resistance by abnormal lipid metabolism.( Tables 1 – **5**)  Lipid key enzymes as biomarkers for gastric cancer prognosisCD36FABPsgastric adenocarcinoma and gastric adenoma.ACSS2ACSS3ACLYACCHe et al.FASNSCD1SREBP-1CDGAT1SOAT1CPT1ACPT1CATGLMGLL
Genes (6): LRP1B, ABCA1, PRKAG2, OSBPL3, ABCG1, OLR1

Column: fonc-12-916661.nxml--Target
Genes (8): CD36, HMGCR, FASN, ACLY, SCD, DGAT1, CYP19A1, ACAT1

Column: fonc-12-916661.nxml--Markers
Genes (12): SOAT1, DGAT1, ACSS2, CPT1C, ACSS3, FASN, ACLY, CD36, MGLL, CPT1A, SCD, PNPLA2
